Paper: PMC11140696
Gene lists read by software from the paper's tables and supplementary files (Rummagene). Names were converted to human gene symbols, whatever the organism studied; row order is not kept.

Column: main.nxml-Table_4-Sub-Criteria
Genes (8): C12orf57, C3, SUPT20H, PLAC8, C7, C5, C2, C4A

Column: main.nxml-Table_7-Criteria
Genes (9): C2, SUPT20H, C7, C4A, PLAC8, C12orf57, C3, C9, C6
